Paper: PMC6174780
Gene lists read by software from the paper's tables and supplementary files (Rummagene). Names were converted to human gene symbols, whatever the organism studied; row order is not kept.

Column: DM2018-7496890.nxml--Gene_Symbol
Caption: pairs of samples via high-throughput sequencing, and details regarding these circRNAs are presented in **Table 1**  16 differently expressed circRNAs in the oral squamous cell carcinomaSPATA6ORC4CUL3FANCLMBFBLN1EBF1RMND5APHC3KRT6CMBOAT2PHIPRNF13FAM126ASPPL2A
Genes (15): RMND5A KRT6C SPPL2A CUL3 HYCC1 FBLN1 RNF13 FANCL MB MBOAT2 EBF1 ORC4 PHC3 SPATA6 PHIP
